Source: Rummagene, which extracts columns of genes from supplementary tables. Genes are given as human symbols even where the study used another organism, and not in the table's order.

Genes (11): IGSF1 CD34 SERPING1 USP36 DHX58 TREML2 GGT5 ACOD1 PLEKHA7 ALDH7A1 SPAG1
Column: main.nxml--Associated_gene_name
Caption: The aim was to find differentially expressed gene, and the results were as follows (**Table 1**)  Intersection of differential gene and differential SNPALDH7A1IRG1GGT5IGSF1DHX58USP36TREML2SPAG1SERPING1CD34PLEKHA7

Paper: PMC7936122
